Gene lists read by software from the paper's tables and supplementary files (Rummagene). Names were converted to human gene symbols, whatever the organism studied; row order is not kept.

Genes (6): REN, MMP7, GDF15, SERPINF2, THBS2, EGFR
Column: v1.xml-Table_3-Entrez_gene_symbol

Paper: PMC13695743
